Paper: PMC9696202
Gene lists read by software from the paper's tables and supplementary files (Rummagene). Names were converted to human gene symbols, whatever the organism studied; row order is not kept.

Column: ijms-23-13666.pdf-1-Function_Ensembl_ID
Genes (10): SNU13 RUVBL2 RUVBL1 NOP58 PIH1D1 HSP90AB1 RPAP3 FBL ZNHIT3 NUFIP1

Column: ijms-23-13666.pdf-1-Gene_Symbol
Genes (11): ZNHIT3 NOP58 FBL NOP56 RPAP3 RUVBL1 PIH1D1 NUFIP1 MYC RUVBL2 HSP90AB1

Column: ijms-23-13666.pdf-2-Ensembl_ID
Genes (5): NOLC1 DICER1 DROSHA PHAX XPO1
